Paper: PMC9010746
Gene lists read by software from the paper's tables and supplementary files (Rummagene). Names were converted to human gene symbols, whatever the organism studied; row order is not kept.

Column: mmc4.xlsx-Table_S3-Gene_Symbol
Caption: factor concentration and marker gene expression. Tilde (∼) indicates data are transformed. See also **Table S3**  Table S3. Response genes, TaqMan assay IDs, and data transformations, related to STAR Methods
Genes (56): ASCL1 CRABP1 DBX2 DLX5 EGR2 EMX2 EN1 EVX1 FERD3L FGF8 FOXA1 FOXA2 FOXG1 GAPDH GBX2 HES1 HESX1 HMX3 HOXA2 HOXB1 IRF6 IRX3 KRT5 LHX6 LMX1A MEOX1 MSX1 NKX1-2 NKX2-1 NKX2-2 NKX6-1 OLIG2 OTX1 OTX2 PAX2 PAX6 PAX7 PAX8 PROP1 RAX SHH SIX3 SIX6 SOX1 SOX10 SOX2 SOX3 TBP TBX6 TBXT TFAP2A TUBB3 VSX2 WNT1 WNT3A YWHAZ
